Source: Rummagene, which extracts columns of genes from supplementary tables. Genes are given as human symbols even where the study used another organism, and not in the table's order.

Genes (6): CXCR5 CD4 PTPRC CCR7 CXCR3 CCR6
Column: SupplementaryFile1.docx-0-Marker

Paper: PMC13751345
